Source: Rummagene, which extracts columns of genes from supplementary tables. Genes are given as human symbols even where the study used another organism, and not in the table's order.

Genes (1027): ABHD5, ACACA, ACADS, ACKR3, ACOT1, ACOT4, ACOT6, ACOX3, ACP2, ACP4, ACSL1, ACTG2, ACTL10, ADAD2, ADAM29, ADAM30, ADAM7, ADAMDEC1, ADAMTS16, ADAMTS4, ADAMTS9, ADGRB2, ADGRF5, ADGRL4, ADM2, ADM5, AFG2B, AGAP5, AGBL2, AGPAT3, AGXT, AIF1L, AKR1C1, AKR1C2, AKR1E2, ALDH7A1, ALDOC, ALG14, AMER3, AMPH, ANAPC1, ANAPC16, ANGPT1, ANGPTL8, ANKRD1, ANKRD39, ANKRD53, ANTXRL, ANXA11, AP3B2, AP4B1, AP4S1, APC2, APCDD1, APEX1, APIP, APLNR, APOA2, APP, ARCN1, ARF1, ARG2, ARHGAP32, ARK2C, ARL10, ARL3, ARMC2, ARMC7, ARPC4, ARSA, ARSB, ARSI, ASB13, ASB8, ASIC5, ASIP, ASPH, ATF2, ATL2, ATOH8, ATOX1, ATP4A, ATP5MC3, ATP5PD, ATP5PF, ATXN7, B3GALT6, B3GALT9, B3GAT2, B3GNT6, B4GALNT2, B4GALT1, B4GALT3, B9D1, BCAR3, BCKDHB, BCL11B, BCL2L12, BCL2L15, BICC1, BICDL1, BLTP2, BMAL1, BPIFB1, BSND, C11orf21, C11orf68, C17orf107, C18orf63, C19orf44, C1QB, C1QC, C1QTNF12, C1QTNF4, C1orf116, C1orf141, C1orf52, C20orf144, C20orf204, C22orf39, C2orf78, C4BPA, C4orf46, C5, C5AR1, C8orf33, CAAP1, CABP2, CALCRL, CALHM3, CALHM5, CALN1, CALR3, CAMK2G, CAMTA2, CAPRIN2, CASP1, CASP5, CATSPERZ, CAVIN3, CBFA2T2, CBS, CBX3, CCAR1, CCDC110, CCDC14, CCDC158, CCDC174, CCDC184, CCDC186, CCDC81, CCDC85B, CCK, CCL16, CCNB2, CCNL1, CCNO, CCNT1, CCSAP, CCSER2, CCT7, CDC20, CDC20B, CDH11, CDK17, CDK5RAP1, CDK6, CDNF, CELF1, CENPB, CEP290, CER1, CERK, CFAP221, CFAP263, CFAP97, CHCHD1, CHCHD3, CHDH, CHGA, CHIT1, CHKB, CHRNE, CHUK, CIAO2A, CIB4, CIMIP2C, CIMIP5, CLDN10, CLSTN2, CMA1, CMPK1, CMYA5, CNN3, CNNM3, CNOT12, CNPY3, CNPY3-GNMT, CNTRL, COL11A1, COL28A1, COL2A1, COPS3, COPS7A, CORIN, COX7C, CPEB1, CPT1B, CRIPTO, CRYZL2P-SEC16B, CSMD1, CSNK1G3, CTSD, CTU1, CWF19L1, CYB5A, CYYR1, D2HGDH, DAXX, DAZAP2, DBH, DBP, DBX2, DCAF11, DCLRE1B, DCLRE1C, DCST1, DCST2, DDB2, DDN, DDTL, DDX41, DEFA6, DEFB112, DENND2A, DESI2, DEUP1, DHRS13, DHX32, DLG2, DLL1, DMRT2, DNAH1, DNAI2, DNAJB12, DNASE1L3, DNMT1, DOCK4, DOCK5, DOK3, DPM2, DPPA2, DRAM1, DRAP1, DTX3, DTYMK, DUSP23, E2F1, EBF2, EBLN2, EDARADD, EEIG1, EFCAB6, EFL1, EIF2S2, EIF4A3, EIF5AL1, ELAVL1, ELAVL2, ELK3, ELL, ELOVL1, EML6, ENG, ENO3, ENPP6, ENTHD1, EPB41L5, EPCAM, ERICH6, ESF1, ESRP1, ESRRB, ETNK2, ETS2, EVX1, EXOC7, EYS, FAM163A, FAM180B, FAM181A, FAM193B, FAM194C, FAM216B, FAM222A, FANCC, FANK1, FARP2, FASTKD2, FAT2, FBP1, FBP2, FBXL20, FBXO10, FBXO41, FBXW2, FCER1G, FCGR2A, FHAD1, FITM1, FKBP1A, FKBP1B, FLCN, FLNB, FLOT2, FLYWCH1, FNBP4, FNDC3B, FNTA, FOSL1, FOXF2, FSCB, FSTL1, FSTL5, FXN, FXYD4, FYB1, FYB2, FZD1, FZR1, GABPA, GADD45B, GAL3ST1, GALR2, GAP43, GAPDHS, GAREM1, GAS2L2, GAST, GATM, GCK, GDAP2, GDPD3, GGA3, GGT1, GLT8D1, GLYCTK, GNA11, GNA15, GNAT3, GNL3, GNLY, GOLT1A, GP1BA, GPR142, GPR156, GPR180, GPRIN1, GPT, GRB2, GREM2, GRIK4, GRM5, GRM6, GSN, GSTP1, GSTT1, GTF2E2, GTF2F2, GUCY1A1, GUCY1B1, GULP1, H1-7, HACD2, HAS2, HBD, HBE1, HBG1, HBG2, HDAC9, HDC, HEY2, HEYL, HHLA2, HLA-DOB, HLA-DPA1, HLA-DQA1, HLA-DQA2, HLA-DQB2, HLA-DRB1, HLF, HMGXB4, HNRNPA0, HNRNPA2B1, HOOK1, HOOK3, HPS1, HS6ST3, HSH2D, HSPA14, HSPA6, IBA57, IFITM10, IFT74, IGF1R, IGFBP2, IGFBPL1, IGSF21, IGSF23, IL23R, INCA1, INHBC, INPP4B, INS, INS-IGF2, INSC, INVS, IQCF2, IQCF3, IRF3, IRF4, IRS2, ISYNA1, ITGA10, ITIH4, JADE2, JAK1, JPT1, KANK1, KANSL2, KCNE4, KCNJ14, KCNK4, KCNMB3, KCTD1, KCTD21, KDELR1, KDM5A, KHDRBS1, KIF17, KIF1C, KIFC1, KISS1, KLHDC7B, KLHDC9, KLHL3, KLHL31, KLHL36, KLK2, KLRC2, KLRC4, KLRC4-KLRK1, KLRK1, KRT18, KRTAP10-12, KRTAP12-1, KRTAP13-1, KRTAP13-3, KRTAP13-4, KRTAP15-1, KRTAP19-1, KRTAP19-2, KRTAP19-3, KRTAP19-4, KRTAP19-5, KRTAP19-6, KRTAP19-7, KRTAP20-1, KRTAP20-2, KRTAP20-3, KRTAP20-4, KRTAP22-1, KRTAP22-2, KRTAP6-1, KRTAP6-2, KRTAP6-3, LAMC3, LATS2, LDHAL6B, LDLR, LEMD2, LENG9, LETM2, LGALS12, LGALS16, LHFPL2, LILRA1, LIN7A, LMTK3, LOC728392, LPCAT3, LRIT1, LRP1, LRP6, LRRC19, LRRC2, LRRC25, LRRC27, LRRC40, LRRC49, LRRC58, LRRC74A, LRRN3, LSM4, LTF, LYRM9, LYZL4, MADD, MAGI3, MAGOHB, MAPK7, MAPK8IP2, MAT1A, MBTPS1, MCRIP2, MDGA1, MDH1, MDH1B, ME2, MED1, MED8, MELK, METTL3, MGAT5B, MGLL, MIER2, MINAR1, MIOS, MLYCD, MMEL1, MMP14, MMP15, MMP27, MMP8, MOBP, MORN3, MPL, MPPED1, MPRIP, MRAP, MRPL22, MRPL27, MRPL52, MS4A4A, MSH2, MSI2, MT1X, MTARC1, MTRF1, MUC19, MUS81, MUSK, MX1, MX2, MXI1, MYBPC3, MYH11, MYL7, MYLK, MYO1E, MYOC, MYOT, NAA16, NACC2, NALF1, NCCRP1, NCOA7, NDST2, NDUFS2, NDUFV1, NECAB3, NECTIN2, NEDD1, NEMP2, NEU2, NFAM1, NFAT5, NFKBIZ, NFXL1, NHP2, NIBAN2, NIPAL1, NIT1, NKX6-1, NMI, NMNAT2, NMRK2, NOP16, NOS1, NOTO, NOX3, NR1H3, NR1I3, NRG3, NRL, NSUN5, NT5C, NT5DC2, NUAK1, NUBP1, NUDT8, NUP85, NUTM2E, NUTM2F, NXF1, NXPH4, OBP2B, OGFOD3, ONECUT1, OPA3, OR10AD1, OR4C11, OR51V1, OR52E6, OR52N2, OR5AN1, OR7C2, OR8K3, ORAI1, OSBPL8, OSM, OTUD7B, OVCH2, P2RX3, PABPC1L, PAPOLG, PARD3B, PAXIP1, PBOV1, PBRM1, PCDH17, PCK2, PCLAF, PCTP, PDE4D, PDE6C, PDE7B, PDHX, PDIA4, PDZK1IP1, PEG3, PFKFB2, PFKM, PFN1, PFN4, PHACTR1, PHB2, PHF1, PHF19, PHF7, PHTF1, PIGH, PIGS, PIGZ, PIK3CD, PILRA, PIP4K2C, PIP4P1, PIP5KL1, PKD1, PLA1A, PLA2G4D, PLAA, PLAC9, PLCD1, PLCZ1, PLD6, PLEKHB1, PLEKHG3, PLEKHH1, PLEKHS1, PLGRKT, PNLIPRP3, PNMT, PNOC, POFUT4, POLR1E, POMK, POP4, POPDC3, POU5F1B, POU6F2, PPA2, PPIC, PPM1M, PPOX, PPP1R13L, PPP1R15B, PPP1R7, PPP2CB, PPP4R2, PPY, PRADC1, PRB1, PRC1, PRDM13, PREB, PRELID3A, PRLHR, PRMT1, PROM2, PRR30, PRRC2C, PRSS58, PRXL2B, PSD3, PSMB7, PSMD6, PSME1, PTCRA, PTGFR, PTN, PTPMT1, PTPN22, PTPRCAP, PTPRF, PTPRO, PUS7, PWWP2B, PXMP4, QKI, QTMAN, R3HDM2, RAB14, RABGGTA, RAI1, RALB, RALY, RAMP1, RAPSN, RARG, RASGRP3, RASL10B, RBM43, RBM47, RBM48, RBM8A, RBPMS, RCCD1, RCSD1, RECQL4, REG3G, RFC2, RGCC, RGR, RHOT2, RICTOR, RIMBP3, RIMKLB, RINT1, RIPK3, RNASE6, RNF138, RNF167, RNF170, RNLS, ROBO3, ROBO4, RPL27A, RPS17, RPS18, RPS6KC1, RPSA, RRM2, RSBN1, RSL24D1, RSPO3, RTN4RL2, SAMD10, SAMD4A, SANBR, SBSN, SCAF1, SCEL, SCG2, SCN1A, SDC4, SEC24C, SEC63, SEL1L2, SELENOS, SEMA6D, SENP1, SENP2, SENP5, SEPTIN8, SERPINB12, SERPINB13, SERPINB5, SEZ6, SF3B6, SFRP4, SFTPB, SH2D4B, SH2D5, SHANK3, SHCBP1, SHMT2, SHOC1, SIGLEC9, SIMC1, SIPA1L2, SLAMF6, SLC10A4, SLC16A5, SLC1A4, SLC1A6, SLC25A19, SLC27A3, SLC33A2, SLC35B4, SLC35F1, SLC35H1, SLC36A1, SLC38A4, SLC39A13, SLC3A2, SLC43A1, SLC43A3, SLC44A3, SLC52A1, SLC52A3, SLC67A2, SLC6A20, SLC71A2, SLC9A2, SLCO1B3, SLCO1B3-SLCO1B7, SLFN11, SLFN14, SLITRK6, SMAGP, SMIM17, SMIM18, SMIM29, SMNDC1, SMU1, SMYD5, SNAPC1, SNTA1, SNX1, SNX2, SNX22, SNX24, SOX18, SOX5, SP100, SPACDR, SPAG17, SPAG5, SPAG7, SPC24, SPCS1, SPEF1, SPI1, SPINDOC, SPMIP5, SPPL3, SPRY2, SPSB4, SREBF1, SRP68, SRXN1, SSBP4, SSRP1, STAB1, STAC3, STARD3, STARD5, STBD1, STIL, STOM, STOX1, STX5, SULT1C2, SUMO2, SUMO3, SUV39H2, SYCE3, SYNGR2, SYNPO2L, SYT16, SYT4, SYT8, TACC2, TAF4B, TAL1, TBC1D30, TBCE, TBX10, TBX2, TBX5, TCAIM, TCF23, TCHHL1, TDRD1, TENT4A, TET1, TEX12, TEX15, TEX261, TFAP2D, TFPI, TGFBR1, TGM4, TH, THAP1, THAP10, THAP2, THRB, THSD7A, TIGAR, TIMM10, TJP2, TK1, TLCD4, TMC3, TMEM108, TMEM147, TMEM179B, TMEM182, TMEM185B, TMEM222, TMEM223, TMEM54, TMEM63C, TMEM74, TMEM9, TMIGD3, TNFAIP6, TNFRSF14, TNFSF10, TNFSF18, TNNC1, TNNI2, TNRC18, TNS3, TOM1, TOM1L2, TOMM20, TOMM20L, TOMM40, TOMM40L, TOP2B, TOR1AIP1, TOR1AIP2, TP53AIP1, TP63, TRIM66, TRIM8, TRIP4, TRMT44, TRPA1, TRPC4AP, TRPV1, TRPV5, TSGA10IP, TSPAN11, TSPAN3, TSPEAR, TSSC4, TTC34, TTK, TVP23A, UBD, UBE2L5, UBE2L6, UCKL1, UFD1, UGDH, UNC119, UNC119B, UQCC5, USP21, USP34, USP48, USP54, VPS33B, VSTM2B, VWA3B, WASF1, WDR24, WDR3, WDR74, WDR82, WDR90, WDSUB1, WFIKKN1, WIPI2, WNT6, WSB1, WWP2, XKR4, XRCC5, XYLT2, YOD1, YWHAB, ZACN, ZBTB5, ZC3HC1, ZCCHC9, ZDHHC14, ZDHHC7, ZFC3H1, ZHX2, ZIM2, ZNF253, ZNF317, ZNF334, ZNF341, ZNF347, ZNF385D, ZNF454, ZNF506, ZNF512B, ZNF609, ZNF641, ZNF728, ZNF786, ZNF83, ZNF888, ZNF93, ZP3, ZSWIM2, ZSWIM8, ZUP1, ZW10
Column: 415_2024_12608_MOESM5_ESM.xls-Supplementary_Table_3-GENE

Genes (25): AKT3, CCT7, CDC20, EIF4E, GRB2, INS, LRP6, NCK1, NKD1, NUP85, PPP1CB, PPP1R15B, PPP1R1B, PPP2CB, PPP2R2A, PPP3R1, PPP4R1, PPP4R2, PRKCE, RRM2, TOX4, WDR82, YES1, YWHAB, YWHAZ
Column: 415_2024_12608_MOESM7_ESM.xls-Supplementary_Table_5-Gene

Paper: PMC11561017
